Paper: PMC10627838
Source: Rummagene, which extracts columns of genes from supplementary tables. Genes are given as human symbols even where the study used another organism, and not in the table's order.

Column: fphar-14-1283623.nxml--Drug_LC_treatment
Caption: role and, in some cases, also to have clinical relevance (Figure 2; Tables 4, **5**)  Ion channels expressed in SCLC. + = expressed, ++ = overexpressedPOTASSIUMKCNJ3KCNJ6KCNJ9KCNJ5KCNH2KCNMA1CALCIUMCACNA1A
Genes (5): KCNH1, KCNH2, KCNMA1, STIM1, TRPC1

Column: fphar-14-1283623.nxml--Gene_name
Genes (19): CACNA1B, CLIC1, KCNAB2, KCNH1, KCNH2, KCNJ4, KCNQ1, MCOLN3, STIM1, TRPC3, TRPC4, TRPC6, TRPC7, TRPM2, TRPM5, TRPM7, TRPM8, TRPV3, VDAC1
